Paper: PMC3024251
Gene lists read by software from the paper's tables and supplementary files (Rummagene). Names were converted to human gene symbols, whatever the organism studied; row order is not kept.

Column: 1476-4598-9-317.nxml--Gene_Symbol
Caption: miRNAs primarily suppress gene translation, target gene mRNA levels are often suppressed as well [**2**]  Target genes significantly modulated by miR-342 expressionNR4A2MAGED2LASP1UCP2THSD4PRODHPIP4K2CMEIS1BMP7PRR6GEMIN4GJA1SEMA3D
Genes (13): SEMA3D, PIP4K2C, GEMIN4, LASP1, BMP7, MEIS1, GJA1, NR4A2, UCP2, PRODH, MAGED2, THSD4, CENPV
